Paper: PMC12327875
Gene lists read by software from the paper's tables and supplementary files (Rummagene). Names were converted to human gene symbols, whatever the organism studied; row order is not kept.

Column: mmc3.xls-Sheet1-Table_S2_Sequences_of_cDNA_amplification_primers_overexpression_vector_construction_primers_quantitative_PCR_primers_and_PCR_detection_primers
Genes (27): EOMES, FGF5, FOXA2, GAPDH, GATA4, GATA6, HAND1, KDM5B, KDR, LEF1, LEFTY2, LEUTX, MEIS1, MYC, NANOG, PAX6, PIAS4, POLR2B, POU5F1, SMAD2, SMAD3, SMAD5, SOX17, SOX2, TBXT, TFAP2C, ZSCAN4

Column: mmc6.xls-information_for_sgRNA-Unnamed_3
Genes (540): ABTB1, ABTB2, ABTB3, AHI1, AHR, AIPL1, AIRE, AMBRA1, ANAPC1, ANAPC4, ANAPC5, ANAPC7, ANKAR, ANKFY1, ANKIB1, ANKRD44, APAF1, AREL1, ARIH2, ARK2C, ARMCX3, ARNT, ARPC1B, ASB11, ASB2, ASB4, ASB7, ASB8, ASB9, ATG16L2, ATG5, BACH1, BACH2, BAZ1A, BAZ1B, BCL6, BCL6B, BFAR, BIRC3, BRAP, BRCA1, BTBD1, BTBD18, BTBD19, BTBD3, BTBD7, BTRC, BUB3, C10orf90, CBL, CBLB, CBLC, CBLL1, CBX4, CCIN, CCNB1IP1, CCNF, CDC16, CDC20, CDC23, CDC26, CDC27, CDC40, CDCA3, CFAP52, CHAF1B, CHD3, CHD5, CHFR, CIAO1, CISH, CNOT4, COPA, COPB2, CORO1A, CORO1B, CORO1C, CORO2A, CORO2B, CPNE1, CRBN, CRP, CUL1, CUL2, CUL4A, CUL4B, CUL5, CUL7, CUL9, DCAF1, DCAF10, DCAF13, DCAF15, DCAF17, DCAF6, DCAF7, DCUN1D3, DCUN1D5, DDB1, DDB2, DMXL1, DMXL2, DNAI2, DPF1, DPF2, DTL, DTX1, DTX2, DTX3, DTX3L, DTX4, DYNC1I1, DYNC1I2, DZIP3, E4F1, EED, EIPR1, ELOA, ELOC, ELP2, EML1, EML3, EML4, EML5, EML6, ENC1, EP300, ETV1, FANCL, FANCM, FBH1, FBXL12, FBXL17, FBXL19, FBXL20, FBXL3, FBXL4, FBXL5, FBXL7, FBXO10, FBXO11, FBXO15, FBXO2, FBXO30, FBXO31, FBXO32, FBXO33, FBXO40, FBXO42, FBXO48, FBXO7, FBXO9, FBXW4, FBXW8, FBXW9, FEM1A, FEM1B, FUS, FYCO1, FZR1, G2E3, GAN, GNB1L, GNB2, GNB3, GNB5, GRWD1, HACE1, HDAC4, HECTD1, HECTD2, HECTD3, HECTD4, HERC1, HERC2, HERC5, HERC6, HIC1, HIC2, HIRA, HLTF, HOXB4, HUWE1, IBTK, IFT80, IK, ING2, IRF2BP1, JADE1, KAT2B, KATNB1, KBTBD11, KBTBD12, KBTBD2, KBTBD3, KBTBD4, KBTBD6, KCMF1, KCTD17, KCTD6, KCTD9, KDM2A, KDM2B, KDM5B, KDM5C, KIF21A, KIF21B, KLHL1, KLHL13, KLHL14, KLHL15, KLHL17, KLHL2, KLHL20, KLHL21, KLHL23, KLHL24, KLHL25, KLHL26, KLHL28, KLHL29, KLHL3, KLHL30, KLHL31, KLHL35, KLHL4, KLHL40, KLHL42, KLHL5, KLHL8, KLHL9, LDB1, LGSN, LNX1, LONRF1, LONRF2, LONRF3, LRR1, LRRC41, LRSAM1, LRWD1, LTN1, LYST, LZTR1, MALT1, MAPKBP1, MDM2, MED8, MGRN1, MIB1, MIB2, MID1, MID2, MIOS, MLST8, MNAT1, MSL2, MTF2, MUL1, MYCBP2, MYNN, NACC1, NANOG, NDUFS5, NEDD1, NEDD4, NEDD4L, NEURL2, NFX1, NLE1, NOL10, NOSIP, NSD1, NSMAF, NUP43, NUP62, OSTM1, PAAF1, PAK1IP1, PATZ1, PCGF2, PCGF3, PELI1, PELI2, PELI3, PEX12, PEX2, PEX7, PHF1, PHF10, PHF14, PHF19, PHF21A, PHF8, PHIP, PHRF1, PIAS1, PIAS3, PIAS4, PIK3R4, PJA1, PJA2, PLAA, PLRG1, PML, POC1A, POC1B, PPARA, PPIL2, PPP2R2A, PPP2R2B, PREB, PRPF4, PWP1, RAG1, RBBP5, RBBP7, RBCK1, RC3H1, RC3H2, RCBTB1, RCBTB2, RCHY1, RFWD3, RHOBTB3, RLIM, RMND5A, RNF10, RNF103, RNF11, RNF111, RNF115, RNF121, RNF123, RNF125, RNF128, RNF13, RNF135, RNF138, RNF139, RNF14, RNF141, RNF144B, RNF146, RNF149, RNF150, RNF151, RNF152, RNF157, RNF182, RNF183, RNF19B, RNF2, RNF20, RNF208, RNF216, RNF217, RNF222, RNF26, RNF38, RNF4, RNF40, RNF44, RNF6, RNF7, RNFT2, RPTOR, RRP9, RSPRY1, RWDD3, SART1, SCAP, SEC13, SEC31A, SEC31B, SH3RF1, SHPRH, SIAH2, SKIC8, SLITRK5, SMU1, SMURF1, SNRNP40, SOCS5, SOX2, SPOP, SPOPL, SPSB2, SPSB4, STC1, STRAP, STRN, STRN4, STUB1, STXBP5, SYVN1, TAF3, TAF5, TAF5L, TAPBP, TBL1XR1, TBL2, TBL3, TEP1, THOC3, THOC6, TLE1, TLE2, TLE3, TLE4, TMEM129, TMEM183A, TMF1, TNFAIP1, TOPORS, TRAF3IP2, TRAF6, TRAF7, TRAIP, TRIM10, TRIM13, TRIM17, TRIM21, TRIM26, TRIM27, TRIM3, TRIM33, TRIM35, TRIM36, TRIM37, TRIM39, TRIM4, TRIM40, TRIM41, TRIM46, TRIM47, TRIM5, TRIM50, TRIM55, TRIM58, TRIM62, TRIM63, TRIM65, TRIM66, TRIM68, TRIM69, TRIM7, TRIM72, TRIM8, TRIM9, TRIP12, TRPC4AP, TTC3, UBE3A, UBE3B, UBE3D, UBE4A, UBE4B, UBOX5, UBR1, UBR2, UBR4, UBR5, UCHL1, UFL1, UTP15, UTP18, VPS18, WDFY1, WDFY3, WDHD1, WDR11, WDR12, WDR13, WDR17, WDR18, WDR20, WDR24, WDR26, WDR3, WDR31, WDR33, WDR36, WDR37, WDR38, WDR41, WDR45, WDR45B, WDR47, WDR48, WDR5, WDR54, WDR59, WDR6, WDR62, WDR7, WDR73, WDR74, WDR75, WDR76, WDR77, WDR82, WDR83, WDR89, WDR90, WDTC1, WIPI2, WSB1, WSB2, WWP1, WWP2, ZBTB1, ZBTB10, ZBTB11, ZBTB16, ZBTB17, ZBTB18, ZBTB2, ZBTB20, ZBTB24, ZBTB33, ZBTB34, ZBTB37, ZBTB39, ZBTB40, ZBTB43, ZBTB44, ZBTB47, ZBTB48, ZBTB49, ZBTB6, ZBTB7A, ZBTB7B, ZBTB7C, ZBTB8A, ZMIZ1, ZMIZ2, ZNF106, ZNRF3, ZSWIM2
